Paper: PMC4929558
Source: Rummagene, which extracts columns of genes from supplementary tables. Genes are given as human symbols even where the study used another organism, and not in the table's order.

Column: srep29025.nxml--Gene
Caption: Green Supermix (Bio-Rad). Sample data values from quantitative PCR analysis were normalized to TBP (**Table 1**)  PCR primer sequencesTBPAhRCYP1a1CYP1b1CD36NRF2KEAP1GCLCGCLMNQO1HMOX1SCD1
Genes (8): CD36, GCLC, GCLM, HMOX1, KEAP1, NQO1, SCD, TBP
